Paper: PMC8474405 (part 5 of 11)
Gene lists read by software from the paper's tables and supplementary files (Rummagene). Names were converted to human gene symbols, whatever the organism studied; row order is not kept.

Column: mmc7.xlsx-T10-Gene_refGene
Caption: Patient SCLC 4 Annotated Mutations by Sample
Genes (222): OR4C16, CUX2, BHLHA9, HIVEP2, ANKRD17, OR4K15, BRINP1, VPS13A, SEMA3D, GOLGA8J, FRG2B, DPYD, SCAF1, CTSA, TRAPPC9, WASHC1, PITX3, ITPR2, PPP1R26, ZYX, NDRG1, MAPK1, PANX2, MMP16, SHANK3, BCORL1, KRIT1, KCNK9, BACH1, SVOPL, MOG, F13A1, DTX2, GPR68, ADGRL3, HRNR, JAKMIP3, OR5AP2, CREB3L1, AKT1S1, ARHGEF10, ANO5, LMF1, PPP4R4, PCDHA13, FLNB, TRPM6, SLC35E2B, COPA, KIF2C, TRAP1, PRDM7, KCNH7, NBPF6, SPDYE6, COL4A6, SBSN, KNDC1, SLC50A1, GM2A, ANKK1, RELN, FAM151B, F11, TRIM49C, SLC9A4, ITGA10, SIGLEC5, PITX2, GBP7, MON2, PRB3, ZNF800, ORAI3, PTPN9, ADGRA2, NKX2-2, NBPF4, PCDH15, ZNF831, OR11H1, CDH11, AXIN1, BIRC6, LY6G6D, NBPF3, ENDOD1, NLRP7, SLC13A4, ZFHX4, LOC102724197, CEP57, RB1CC1, NF1, SCN11A, SORCS2, DOCK10, CGREF1, ASH1L, SEMA3E, RUFY1, OR4D10, ISL1, GGT1, ASTN2, MYLK4, PIKFYVE, ZNF10, SLCO1B3, RTP1, KCNA2, CD80, JAGN1, OR8I2, PRMT2, MUS81, AZGP1, WEE1, APBA1, GID8, NLGN2, HTR3B, TRAPPC12, DDX19B, ADAM28, REG3G, ART5, PPL, GPR162, MACF1, OR2T35, PCDH11X, CAPS2, MTMR10, TMEM247, LPAR4, TTN, SKOR2, CCT3, FGL2, DRICH1, OR5P2, NALF1, HK3, MEX3C, SLC12A7, MUC6, DSCAM, FBXL7, DONSON, VEGFB, SPATA31A3, DNAAF19, FCGR3B, RESP18, TDRD5, ECE1, MORC1, DMKN, ZIC1, EML5, TCIRG1, LRFN5, ZFP36L2, FSCB, ERCC4, TP53, TRMT2B, ZNF780A, TGM4, MYPN, DSPP, OR4C3, TC2N, RAB3GAP1, OSMR, CPZ, PAFAH1B2, EYS, SNTB1, FAM149A, TNC, ADAMTS16, USP24, BRWD3, LRP1B, SYTL4, CXADR, PDE10A, GRM1, HAO2, BTN1A1, PNKP, KRTAP5-5, TRPM1, FBN1, CCDC178, TCHH, IL33R, MUC12, AGFG2, BRINP3, PRSS3, GDPD5, GOLGA6L4, PRAMEF4, MEF2C, ADAM21, PCGF3, CKAP2, NCOR2, KRT77, AKR1C2, FRG2C, TBKBP1, IFT122, MUC22, PTCH2, TSPAN19, PCLO, KIF21A, FHOD3

Column: mmc7.xlsx-T11-Gene_refGene
Caption: Patient SCLC 4 Annotated Mutations by Sample
Genes (207): ZIC1, OR4C16, SLC50A1, SVOPL, PAFAH1B2, RHPN2, PANX2, GPR68, PPP4R4, KRIT1, ADGRA2, TTN, MORC1, TC2N, IL33R, CREB3L1, KCNK9, ANKK1, MUC4, AZGP1, ISL1, GID8, NKX2-2, PTCH2, MS4A14, MUS81, HK3, AGFG2, KCNA2, ZNF780A, LRP1B, FCGR3B, PCLO, OR4K15, SIGLEC5, NBPF6, PAX6, PDE10A, EML5, CCDC178, PPL, SEMA3D, FGL2, CEP57, FSCB, BIRC6, OR8I2, PCDHA13, ZFP36L2, BACH1, ADGRL3, JAKMIP3, NLGN2, TRPM6, ARHGEF10, USH2A, ZNF800, FBN1, SLC13A4, SPATA31A3, ASTN2, SLC16A10, HIVEP2, ORAI3, KRT1, ECE1, SLC12A7, PCDHB9, SCN11A, MTMR10, PCDHB2, PRDM7, SYTL4, KMT2D, TCIRG1, COL4A6, CD80, BCR, SBSN, BCORL1, NPIPB15, BRINP3, KIF2C, RTP1, PTPN9, MEX3C, GPR50, MYPN, FHOD3, FLNB, CKAP2, SCAF1, USP24, ZNF148, ASH1L, PCGF3, MON2, CUX2, PPP1R26, TSPAN19, MACF1, TBKBP1, CGREF1, NF1, RUFY1, TRAP1, RB1CC1, TRMT2B, REG3G, PRMT2, DRICH1, DMKN, NDRG1, CR1L, F13A1, TNC, GM2A, MUC22, NPIPB4, MUC6, NLRP7, EYS, GPR162, ZNF10, ADAM28, PCDH15, ITGA10, DDX19B, RAB3GAP1, IFT122, OR5P2, KIF21A, TRIM49C, RELN, DSCAM, TIAM2, BRWD3, PRG4, JAGN1, CYP21A2, CPZ, ART5, TP53, SLCO1A2, OR5AP2, DONSON, MMP16, PIKFYVE, APBA1, PFN2, ZNF831, PITX3, F11, MYLK4, KRT77, TDRD5, SPDYE6, LY6G6D, PIWIL4, RASA4B, TRAPPC9, ZFHX4, GGT1, SEMA3E, ANKRD17, MUC12, TCHH, ZNF407, FBXL7, FUT3, RESP18, ZYX, DTX2, IFNA4, SNTB1, HTR3B, MYO3A, MAPK1, OSMR, CXADR, LRFN5, WASHC1, VPS13A, LMF1, HMCN2, ADAMTS16, KCNH7, OR4D10, HRNR, WEE1, RFPL4A, BTN1A1, NBPF4, GBP7, ADAM21, SLC7A14, TRPM1, ANO5, SLC9A4, GOLGA8J, SHANK3, CAPS2, PRKCG, ENDOD1, CTSA, NBPF3, GRM1

Column: mmc7.xlsx-T12-Gene_refGene
Caption: Patient SCLC 4 Annotated Mutations by Sample
Genes (205): PNKP, OR4D10, TNRC6A, PPL, ZNF831, ORAI3, ARHGEF10, KRIT1, BCORL1, KNDC1, KCNK9, ZNF800, ANO5, PCLO, ECE1, BACH1, NF1, GDPD5, TRPM6, SEMA3D, NLRP7, NBPF4, GRM1, LY6G6D, SVOPL, TSPAN19, PANX2, TCIRG1, GPR162, ASH1L, FHOD3, IFT122, SLC50A1, OR4C3, TRAP1, GBP7, JAGN1, APBA1, RELN, GOLGA8J, DBNDD2, DSCAM, KRT1, MON2, F11, MUC12, DONSON, MACF1, RB1CC1, TRAPPC9, LRFN5, HAO2, FRG2C, AGFG2, SECISBP2, MUS81, OR8I2, MORC1, CPZ, PCDHA13, EYS, NPIPB15, MMP16, OR2T35, ADGRL3, DTX2, NBPF3, ANKRD17, TCF3, MYPN, CEP57, REG3G, CREB3L1, KCNH7, CKAP2, PRMT2, KHNYN, BTN1A1, CD80, TC2N, MEX3C, PAFAH1B2, TRIM49C, SPDYE6, RAB3GAP1, ISL1, CCDC178, ANKK1, F13A1, SKOR2, ITGA10, LMF1, HTR3B, TRMT2B, FBXL7, FSCB, MYLK4, HRNR, ADAMTS16, ADAM28, ZFHX4, TNC, PCDHB9, KIF21A, RUFY1, RESP18, MUC6, GID8, SLC13A4, JAKMIP3, OR5AP2, PITX3, PCDH11X, TMEM247, SLC12A7, MAPK8IP2, AZGP1, DDX19B, OR5P2, UGT2B28, GPR68, FBN1, SIGLEC5, DRICH1, PPP4R4, ZNF503, SCN11A, TBKBP1, PTCH2, VPS13A, CDC27, CUX2, PCGF3, OR4C16, WASHC1, SCAF1, PIKFYVE, NPIPB5, COL4A6, KIF2C, IL33R, SNTB1, OR4K15, CCT3, ZYX, ADGRA2, DNA2, MTMR10, RTP1, OSMR, ART5, SVIL, BIRC6, PPP1R26, NDRG1, CXADR, ZNF10, TRPM1, TDRD5, CAPS2, BRINP3, SIGLEC1, HIVEP2, ADAM21, GOLGA6L6, HK3, LRP1B, AKT1S1, NKX2-2, LPAR4, EML5, MUC22, SHANK3, FCGR3B, SLC9A4, COPA, PCDH15, CTSA, PTPN9, BRWD3, TTN, ZIC1, CGREF1, CCDC40, ASTN2, KRT77, FBXW10, MAPK1, PRDM7, FLNB, TP53, SEMA3E, PRKCG, SPATA31A3, ENDOD1, BHLHA9, SYTL4, FGL2, SBSN, PDE10A, KCNA2, ZNF780A, ZFP36L2, TGM4, NLGN2

Column: mmc4.xlsx-T1-Gene_refGene
Caption: Patient SCLC 1 Annotated Mutations by Sample
Genes (1004): KIAA1755, LHX6, KDM7A, SEMA4C, LOXHD1, BHLHE41, MDGA2, ALDH9A1, CXCR4, FBXO40, CFAP61, KCNH8, STAT5B, SLC44A2, NPC1L1, ARHGEF4, MASTL, PADI1, MED12, RNF212B, SPATA2L, ACSM2B, GRIA2, SPTA1, F8, VWA7, FOXN4, YAF2, ACTN1, OPRPN, NOC4L, ULK2, FBXO42, SPIN2B, GOLGA6L2, OR13C8, APOB, GRIK4, SLC25A3, PABPC3, PIP5K1C, CCDC136, CSMD2, ZPLD1, CFAP99, TEP1, USP29, LY9, MED12L, SYTL1, ABCA13, CALR3, UTP18, FARS2, ROPN1L, TLK1, ALPK1, FBXO24, DAB2IP, CD19, SEMA5A, CYBA, ADAM18, NEXMIF, MKNK2, F13A1, SLCO1B1, IHH, SNTG2, WDFY3, IL36G, PCDHB4, KIF5A, PDE2A, OR1G1, RYR2, COL25A1, TOX2, ASNS, VASH2, DCANP1, TMEM145, CCAR1, PTK6, OPHN1, LPIN1, FRMPD1, WDR13, NYAP2, UNC5D, OR4C3, ZNRF3, IGSF3, PARPBP, SEC16A, EFCAB8, IL1RAPL1, GRIK3, SPATA31D1, MAP3K15, HAMP, ST6GALNAC5, PLA2G4A, ZMIZ1, GDAP1L1, C6, KRT86, GBE1, KNDC1, SDK2, SEC14L2, OR8A1, NPIPB15, TTN, EPHA7, ANO3, FOXK1, CDH23, RBAK, ARHGAP18, TTLL11, EXT2, RTN4, GCFC2, LAMP2, PRRC2B, PREX1, LRRC4, FCRLA, HSPB8, OR6C75, ZNF331, PANK4, PHLDB3, RIPPLY2, ADCY4, CEP85L, PHF8, SP110, TASL, CNTN4, ARX, FUT6, ATP13A1, NRXN2, NRXN3, MAGEH1, NEUROD4, CEP170B, GABRE, FAM135B, ANKRD30B, TMEM130, SLC27A4, CATSPERD, CRYGB, ARMC8, SPEF2, NBPF6, USP32, GLS, PDCD4, PKD1L2, MORF4L2, WIZ, OR5M8, ZFR2, H4C12, NEK10, DAGLA, UHRF1, PCDH12, SRD5A3, KAT6A, CCDC181, OR2M2, MS4A4A, POP1, EMILIN2, UNC79, ZFP92, ZNF585B, COL27A1, EML6, NCKAP5L, TMEM255A, M1AP, ATL2, PPP1R18, HP1BP3, WT1, COL6A2, F9, MAGI2, HTR1D, MRPL10, ZNF317, GIMAP4, MYH8, RIPPLY1, TBX18, DYNC1H1, LGR5, ARMC6, AMER1, ADAMTS19, SPATA18, CYBC1, APPBP2, TEX50, CTNNA2, TUBB2A, METTL13, NR0B1, DRD5, CELA2B, TMEM47, ECSCR, EEA1, COL1A2, LRRK2, ZNF536, USH2A, NSD2, PRB3, OR2L8, PNPLA5, TSBP1, TEX15, SH3KBP1, DDX28, QKI, TTK, CDH16, DNAAF11, NHSL2, PCDHA6, RGPD4, AGRN, XIAP, HPX, SLC6A19, SIRPG, ZAN, PLXNB2, GAREM2, CAMK2G, HDAC6, RNFT2, HIVEP2, TCAF2, IFI30, OR1C1, FUNDC2, SLCO2B1, ATP6V1G3, PRRX1, ADGRV1, SPIRE1, LHCGR, ADGRD1, CBY2, ATF7IP2, ARID4A, DYNC2H1, SDK1, MAFK, PCDHB10, OR5AC2, CHD6, MVB12A, SEMA5B, GOLGA6B, DGKG, KIAA2013, PIKFYVE, SLC35F3, ARHGEF9, SYNCRIP, CNNM4, CXCL5, FAM133A, USP45, TWNK, HGFAC, OTOGL, ARFGEF1, HSP90B1, CCL25, CPS1, RNASET2, GLP2R, ESPN, HOXB1, JMJD1C, ALDH5A1, FLT3, PCDHA2, CAPN15, HOXA3, PPA1, SNRNP70, IGSF21, TCF15, CEACAM7, DNA2, CGB5, LYLDT1, GAB1, UTP6, SLC39A8, NTRK2, LRP1B, GIPC2, SNAP91, LRFN5, HSP90AA1, HTR3A, TCN1, WDR45, OR2M7, IL17RA, TULP4, KIAA0825, TCEAL6, DSC3, ACTR5, AKAP13, TNIK, OR6Q1, TTLL10, FLRT2, TCF24, GRAMD1C, CRNN, PITPNC1, CSMD3, LCP1, SLC9A6, CCDC150, NPIPB9, SMPD4, UBE2D1, KIRREL2, ZNF470, TMPRSS11F, STAB2, TENM3, ARHGAP42, CATSPER1, ZNF341, ARRDC1, KIF21B, TRMT61A, TOP3B, GSTA2, TNFAIP3, ZNF347, ZNF521, ACIN1, SSBP2, NRAP, B3GALT5, HCN1, NFASC, ZFYVE28, VIT, GTF2IRD1, LILRA2, GGT5, DST, MUC16, TBCK, PLXNA3, KCNA1, BBS7, GPRC6A, SPATA22, MGST2, KIAA0319, SLC23A2, PRR23B, ADCY3, KCNG1, OBSCN, NAP1L3, BNC2, SLC24A4, TLR7, IL10RA, PRTG, FGF6, ASIC5, ERC2, TYK2, ZC3H12B, CIB4, METRN, PLA2G2F, LRTM3, HHAT, KIAA1549L, HTR4, TRHDE, TRIM2, GAS1, ACAD11, ERBIN, BPIFB4, ZFPM2, SFTPA2, PDK1, DRD1, DMGDH, CHIC2, CELSR3, ABTB1, PLXNA4, SASH1, AK9, SLC5A5, MRI1, HOXB8, BRINP3, PTPN13, COL4A5, ATG2A, FGB, KCNAB1, DRD3, KY, CA10, ADI1, TRDMT1, CMPK1, AOX1, EDEM3, RIMS4, TRMT2B, MAN2B1, ASPNAT, SGSM2, NPL, HCRTR1, PCDHB9, VPS16, ZMYND11, EEIG1, COL18A1, GPATCH2, LONRF3, FOXR2, NLRP7, KCNC2, FAT3, ZNF362, ECT2, NPY5R, OR4A15, MAGED1, TRH, CWH43, COL9A1, CIT, MAGEC1, GDAP2, UGT2A3, LRP1, DNAH17, MBTPS2, GPR55, ITGA8, HPS6, ZDBF2, COL22A1, PTP4A1, NETO1, MACF1, ZNF614, SHISA3, ZNF611, GALNS, CACNA1D, DENND2A, ADAP1, NEFM, SPATA16, MAMLD1, KCTD15, ZSCAN5A, SLC9C2, SART1, ACTA1, ZIC4, OR10A2, KDM4D, TSPAN12, TENT4A, NLRP8, KIF7, H2BW1, KAZN, PGK1, DACT2, TRO, NXPE4, ATP8B4, PNMA8B, DEFB131A, TRAPPC12, MALRD1, CORIN, TPSAB1, ITPR3, ARHGAP40, TPTE2, TOM1, GPC5, PSMF1, RMI1, SLC35D3, PCDH7, CAD, SLC4A4, DPEP3, TCEANC2, KIRREL3, USP14, SLC46A3, MPO, SLC7A3, AGXT, TRPM2, LCN1, UBQLN2, NECTIN1, PEX13, MUC17, LCORL, DDX5, KRT82, PANX1, LIPI, TTBK2, TRRAP, SLC25A31, KCNH7, AACS, FCER1A, AKT1S1, HHLA1, AKR1C4, NECTIN3, CCDC47, DCAF4L2, SIGLEC5, TMPRSS9, PCDHB15, CDC14A, LINGO2, FCN2, CYP11B2, MBD5, OPRM1, AHNAK2, TECRL, PCDH18, C8orf34, DRC3, KCNA2, MYBPC3, SYCP2L, TMEM268, HUWE1, PRIMA1, A2ML1, HEPHL1, ADAMTS20, KCNH5, HEG1, STAT1, ILRUN, IPO13, TAF1, F13B, CA13, PPP1R37, NPIPB5, PRKD1, ABLIM2, PIP4P2, RAP1GAP, ECM2, KIF27, RAB4B, GPR161, PTPRO, LMAN1L, MFRP, STK16, MEX3C, ARHGAP32, DNAH14, C8orf48, SEC16B, NLRP3, TAOK2, PTPRZ1, TENM2, USP48, ZC3H13, SLC38A10, SAFB, PROP1, FGD1, TYW1B, OVOL1, CEP128, FAM9A, NLRP2, PEX11G, ANKRD60, PKD1L3, LRRC66, MMP3, MYBBP1A, CHCT1, DCAF8L1, MASP1, MAGEE2, PHEX, INSL3, OTOF, ANO7, SALL3, ALPK2, ABCG2, RP1L1, HAND2, AKAP4, CNBD2, PROSER3, ITGA4, C5orf22, OR2C3, RPS6KA4, CCDC102B, FBXO5, NFKBIE, LYNX1, SAMHD1, DAAM1, DYNC1I1, ZMYM3, NKX2-4, EEF1A1, CDH9, SASH3, FGGY, NPAP1, DHRS12, ATP2B2, PKHD1, PRMT2IP, SALL1, SLC19A2, SUSD3, SIM2, BTF3L4, OR51E1, OR5T3, WDR27, MUC19, RTL5, RLF, TMEM132D, TNFAIP6, PSG8, TFPT, TRIM49C, ZNF449, PKNOX2, STXBP5, TSGA13, EDA2R, AQP12B, EFHC2, IWS1, COL6A5, NOL11, COL6A6, FBLN2, CD99L2, PRSS56, OPCML, OPN1LW, NKAIN2, SLC16A12, ZSCAN18, ADGRE2, ZCCHC12, SI, CST9, CKAP5, GNAO1, PPP1R1A, ITIH6, SCEL, TMEM132E, CDH19, TCF4, LRCH3, CHST10, SLC2A3, ANK2, PRSS23, NUTM2B, ATPAF1, MTMR1, PCDHB13, TRIM26, COL16A1, FGD5, SEC61A2, PAPPA2, AQR, SAP130, MAST4, PLXNA2, OR11L1, HYDIN, SEMA6C, TIMCC, SUPT6H, PNMA2, FANCB, ADAM19, TRPV5, OR14C36, FSIP2, GATA2, CCDC180, CNTNAP5, LONP1, GBP7, INTS6L, AHNAK, MYH10, RPS6KA1, ZMYND8, HACE1, FRG2, OR5A1, MRGPRE, PDGFD, ITIH5, OR4X1, SLCO5A1, TNN, CNGA3, VAV1, PCBP3, SLC30A5, L1CAM, WLS, NKX6-1, TMEM215, CEP43, PEG3, CCDC39, TPSB2, GDA, GGNBP2, ZNF382, PDE4A, KHDC1, PRRT4, SMR3B, SENP1, GZMH, THOP1, CACNA1E, CARM1, GLT6D1, DSTN, MUC5B, SNIP1, DOP1B, OR2M3, ZNF34, SORBS1, KALRN, MAGI1, FOXD3, TOX3, HPS3, DCAF8, AAK1, BCOR, DMD, SLITRK2, PCDHA4, FMN2, FBN2, SAMD9, BRCA2, TP53, OR4D10, EMSY, MAGI3, MOCS1, SLC8A3, NPIPA1, FBXO21, STK10, TUBGCP3, FLNC, MXRA5, KLHL1, FAM171B, CGREF1, VRK3, PCDH11X, NAGK, PCDHA10, ATRX, TNR, RTL3, ASH1L, AMER2, CSMD1, DEFB118, TPSG1, ATOSA, SBNO1, ADCY8, TPBGL, AHCY, UBXN7, DCSTAMP, NDUFS2, LRBA, NLRP5, SYNE1, MACROH2A1, PAM, SHROOM4, PRDM14, ERC1, ZNF148, RIF1, CCL1, NHS, COL4A4, PDE8B, GPRC5C, CSH1, ZBTB20, DNAL1, HCN3, ACSL6, TBC1D8B, GYG2, OR2T27, RORB, PTGER3, DNAH8, NCAM1, ASB18, FMR1, FLNA, GDNF, OPRD1, KIFBP, CACNA1F, KSR1, RPS6KA2, TRAM1, SLC22A15, ALDH6A1, KIR2DS4, TSGA10, CPNE8, KRTAP23-1, CACNA1H, CCNG2, TCAIM, ZNF573, SLC4A3, POLD1, SLCO4A1, TENM1, CCDC7, PPARD, ANKRD6, SUV39H1, ARHGAP36, FCGBP, TTC7A, FLG, DOK2, MCF2, NUTM2A, ANKRD36C, TARS1, RALGAPA2, APLNR, EMD, FAM186A, PCDHGA3, SCN1A, MACO1, PXDNL, RASGRP2, TNNT2, FGL2, DOCK9, ME1, NOS1, KIFAP3, GUCA1C, LALBA, MOG, CMYA5, LUZP1, GID4, GPSM1, GLB1L2, SYNE3, CAMKK1, DYSF, TAOK1, SYT8, MTCL3, SPATA33, MAP3K7CL, VEPH1, VCX3A, CNTNAP3B, GRIPAP1, FNDC5, LRPPRC, SIGLEC8, CDK5RAP3, CD276, EGFLAM, ADGRA2, RGN, SPTAN1, LTBP4, RELN, SURF2, CENPB, NLRP6, DIPK1C, LIPM, ZIC2, ANKAR, R3HDML, COL21A1, KIF26A, LIN28B, CES1, TAC3, HSPBP1, GAL3ST3, PDE4DIP, ANKK1, DNMT3A, LYST, PAPOLA, SLC9A2, DDX11, PRPF40B, PCDH15, VIPAS39, ATP6V1E2, RERGL, ABCB11, TRPV6, NEB, PKHD1L1, PEG10, ABCB1, GALNTL6, PBOV1, CREBBP, PPP2R2C, PRR12, CNGA1, AHDC1, ANKRD31, STAG2, TMEM200A, NR1H3, NT5C1A, RET, SYMPK, EPHA3, TAAR2, SLC9A4, CDK5RAP1, CBL, UNC13B

Column: mmc4.xlsx-T2-Gene_refGene
Caption: Patient SCLC 1 Annotated Mutations by Sample
Genes (924): RIF1, ATP8B4, ANKRD6, ANKAR, SBNO1, FANCB, SLC16A12, KDM7A, RGN, TRAM1, SLITRK2, ACTA1, PTPRO, PKD1L2, PCBP3, GBE1, ZNRF3, ARFGEF1, WDR13, TPSAB1, CFAP99, C5orf22, ARMCX4, SEC16A, OPHN1, SLCO4A1, ST6GALNAC5, MED12, MAGI3, C6, TMEM255A, F13B, GOLGA8H, PCDHB15, KIAA0825, SLC5A5, PRSS56, NRXN2, CCDC181, SUSD3, OR4D10, COL9A1, PHF8, TSGA10, GNAO1, NCKAP5L, SLCO2B1, TCF15, TMEM215, LRFN5, LOXHD1, ARHGEF9, KIF5A, PNPLA5, NHS, CNNM4, USP48, PCDHB4, PEX13, TRMT2B, MACO1, ADAMTS19, PRDM14, ABCG2, DENND2A, VCX3A, GPC5, DSC3, VWA7, PTP4A1, COL6A6, CWH43, USP45, TNFAIP3, KIRREL3, KIAA0319, GLP2R, JMJD1C, TTN, PLXNA4, CES1, RNASET2, ZNF382, STK10, PRKD1, HTR4, ITGA4, SLC22A15, TCF4, NFKBIE, DAB2IP, CEACAM7, ADAM19, ZNF34, CTNNA2, CGREF1, LYLDT1, IPO13, OVOL1, COL18A1, SORBS1, GOLGA6L2, MTMR1, XIAP, PEX1, CELA2B, NLRP3, OR10A2, GSTA2, NRXN3, CCDC136, OR5AC2, RPS6KA4, LRTM3, NPC1L1, RET, FOXK1, SYNE1, WLS, LCN1, PDZD2, OR5A1, SEMA5A, SPIN2B, AHNAK, FAM133A, TIMCC, VIT, HHAT, DEFB118, GOLGA6L4, CMYA5, CYBA, SLC6A19, PLXNA2, ZNF470, SIM2, SLC9A6, CACNA1H, CD99L2, GUCA1C, SLCO5A1, COL22A1, PRMT2IP, OR4C3, GIPC2, RMI1, VPS8, ASIC5, PARPBP, ABTB1, EML6, PCDHA4, MXRA5, AHNAK2, ZNF347, AAK1, OR14C36, IFI30, OPN1LW, RASGRP2, LRBA, CACNA1F, TFPT, CATSPER1, PHTF2, AMER1, HSPB8, QKI, CHCT1, DOP1B, SLC9A4, TMPRSS11F, POTEM, TRAPPC12, FOXR2, FGL2, SPATA2L, CCDC47, ZC3H12B, NPY5R, SPTA1, RIPPLY1, WIZ, NAGK, ANKRD60, ZMYM3, ZDBF2, L1CAM, TRO, OR8A1, CCDC7, ECM2, CCDC180, CCDC39, PCDHB10, LIPI, FLRT2, VASH2, KALRN, DYSF, RGPD4, NBPF6, ABCA13, DRD3, CAPN15, OBSCN, ACSL6, ZPLD1, CDC42EP1, PLD1, PRRX1, CFAP61, HDAC6, MS4A4A, PIP4P2, KLHL1, SLC9C2, GALNTL6, CIT, ASPNAT, ERC1, CDH16, CACNA1D, LUZP1, KIF7, NOL11, SALL3, SURF2, KIR2DS4, ZFR2, ULK2, ATPAF1, ACTR5, DYNC1I1, PLA2G2F, ZNF611, ZNF449, USP29, FMN2, KRTAP23-1, KSR1, CD34, MRGPRE, NKAIN2, TEX50, SEC14L2, SASH1, TAOK1, SUPT6H, ANKRD31, NLRP6, WDR45, TOX3, ATRX, POLD1, SLC4A4, NPL, GPSM1, CCAR1, MAGEE2, ADCY3, ATP2B1, CNTN4, TWNK, SART1, NPIPB5, GPATCH2, SAMD9, FARS2, USH2A, ZIC2, PSMF1, MAFK, TLK1, PREX1, FUNDC2, NTRK2, HIVEP2, GCFC2, UHRF1, CNBD2, NT5C1A, CCL1, HPS6, LPIN1, EXT2, HP1BP3, DPEP3, ABCB11, NACAD, MBD5, RLF, TAOK2, MPO, PSG8, RIPPLY2, TCAF2, PCDH7, CNTNAP5, NLRP7, NPIPB9, COL21A1, DNAJB6, MOG, KIAA1755, PRR12, GAB1, ZFPM2, ACIN1, KCNA2, HRNR, FUT6, KCNAB1, ZNF585B, SLC30A5, HOXB1, PCDH11X, TBCK, TDG, APPBP2, SLC23A2, SHROOM4, DNA2, KDM4D, SEMA4C, UBXN7, SEMA4G, SAP130, SIGLEC5, PDK1, HOXA3, CDK5RAP3, AGRN, SSBP2, PKNOX2, CSPG4, GRAMD1C, FBXO40, CACNA1E, POMT1, PROP1, TRIM26, PRRT4, AKAP4, OR5M8, ZFP92, MAGI1, HCN1, TENM2, MAGEH1, CCNG2, NKX2-4, ZMYND8, MUC16, DNAH8, IWS1, FLNA, EMSY, HAND2, KCNH7, CXCL5, KRT86, DDX11, BPIFB4, PRPF40B, WT1, HHLA1, PCDH18, RNF212B, SMPD4, RAB4B, NECTIN3, PEG10, OR4A15, NETO1, TSPAN12, ZNF521, SLC9A2, ABCB1, GTF2IRD1, KIF21B, ATG2A, SUV39H1, CYP11B2, INSL3, SFTPA2, KAZN, ILRUN, USP32, KCNA1, FGGY, TCN1, HAMP, SHISA3, LGMN, LCORL, FAM186A, ABLIM1, GRIA2, DCAF8, KIF26A, FGD5, ALDH9A1, CAD, MOCS1, LRRK2, LCP1, SLC2A3, PRIMA1, ZFYVE28, PPP2R1B, ZNF536, CNTNAP3B, TSBP1, ACAD11, PXDNL, COL25A1, GAREM2, NLRP2, GRIK3, LIN28B, FLT3, H4C12, ADAM18, TMEM200A, LHCGR, SYNE3, CD19, ZSCAN5A, TMEM132E, SLC39A8, HGFAC, ARHGAP40, SH3KBP1, PCDHB14, RPS6KA1, ASB18, PIKFYVE, AGXT, PCDHA10, APOB, KIAA1549L, FAM9A, OTOF, PALM2AKAP2, OR6Q1, SPATA22, TMEM145, TASL, PCDHA2, OR51E1, PLXNB2, NEB, HOXB8, MYBBP1A, SYNCRIP, PKD1L3, TTC7A, VIPAS39, GRIK4, LIPM, SPIRE1, SLC24A4, CRNN, AHCY, NLRP5, DNMT3A, KIFAP3, ROPN1L, AKR1C4, ZMYND11, OR1G1, UNC13B, BRCA2, PTPN13, SNTG2, GAL3ST3, COL1A2, DCSTAMP, ZSCAN18, TRHDE, ANKRD36C, ADAP1, PAM, LGR5, MAN2B1, SNIP1, ZNF331, GATA2, ANKRD30B, AMER2, SLC46A3, EPHA7, NPIPA1, MYBPC3, CSH1, PPARD, IGSF3, ATP6V1G3, FBXO21, KIAA2013, LILRA2, ALPK2, BRINP3, GABRE, NEXMIF, ARMC8, RP1L1, PAPPA2, TUBB2A, PLCB4, ARRDC1, CATSPERD, CRYGB, BBS7, ABLIM2, LRP1B, PBOV1, AQR, UBQLN2, KRTAP9-7, PDE2A, STXBP5, UNC5D, PRR23B, WDFY3, EMILIN2, NTM, AACS, CDH9, LY9, ASNS, PLA2G4A, ZC3H13, PCDHA6, MED12L, CHD6, STAT5B, NSD2, PANK4, DNAH14, TPTE2, PIP5K1C, OR2M7, FCGBP, MASTL, PEX11G, CDH23, ZBTB20, OR2L8, GLS, ATP13A1, R3HDML, CNGA1, KCNH8, FBXO42, CBY2, PPP2R2C, AKT1S1, EEIG1, TNR, COL6A2, MALRD1, ECSCR, NEK10, H2BW1, EFHC2, ADAMTS20, CCL25, MAP3K7CL, TOP3B, DEFB131A, ATF7IP2, FBN2, DCANP1, INTS6L, GGNBP2, MBTPS2, SLCO1B1, NKX6-1, ATP2B2, ZCCHC12, ZAN, TOX2, LRP1, GPR55, FRG1, ZMIZ1, MUC19, SEC16B, SP110, GIMAP4, IL1RAPL1, TCEAL6, C8orf34, MUC5B, KAT6A, CSMD3, ME1, MAP3K15, IL36G, MORF4L2, IGSF21, CA10, CEP128, MTCL3, UTP6, LTBP4, MYH8, SPATA33, MACF1, BCOR, NRAP, ARHGAP32, SASH3, CSMD2, FBLN2, TBC1D8B, KHDC1, LYST, MYH10, PGK1, NUTM2B, TMEM47, TRIM49C, DIPK1C, FAM135B, GZMH, PTPRZ1, GDA, COL4A5, THOP1, BHLHE41, PDE8B, MVB12A, FOXD4L6, SPEF2, CPNE8, TTBK2, RTL5, PDE4DIP, PKHD1L1, VPS16, TENM1, CCDC150, TPSB2, ALDH5A1, NR0B1, LYNX1, PHEX, DNAAF11, STAB2, OPRPN, PRRC2B, SNAP91, MUC17, AQP12B, CORIN, SLC27A4, KY, UNC79, FCER1A, LRCH3, TRPM2, NLRP8, DDX5, GBP7, PCDHGA3, PKHD1, CNGA3, FLNC, ANO3, OR4X1, ADGRV1, ADGRA2, GAS1, CDK5RAP1, SLC25A3, TPSG1, TEP1, LHX6, FMR1, ARID4A, TNIK, FAM171B, FGD1, CARM1, MAGEC1, SLC4A3, TP53, DYNC1H1, MST1, FGF6, PCDHB3, PTK6, TAAR2, TARS1, ECT2, SIRPG, SPATA16, A2ML1, ADGRD1, ADI1, CHIC2, GDAP2, PRTG, ARHGEF4, MDN1, DDX28, OR6C75, TAF1, HPS3, SPATA31D1, DMD, CPS1, MAST4, TBX18, TENT4A, NPAP1, TRPV5, SENP1, ADCY4, SLC8A3, RALGAPA2, RELN, CD276, SI, RIMS4, ITPR3, SCEL, RAP1GAP, AKAP13, MASP1, OR11L1, TOM1, PPP1R18, SYTL3, HCRTR1, GRIPAP1, YAF2, APLNR, ESPN, SDK2, TNN, PDE4A, DRD1, LAMP2, PTEN, ERC2, POP1, RERGL, IHH, DCAF4L2, FRMPD1, PPP1R1A, OR13C8, OTOGL, COL27A1, HCN3, SAFB, PTGER3, OR2M2, FGB, CALR3, NHSL2, SEC61A2, TRDMT1, OR1C1, NPIPB15, ANO7, ARMC6, SLC7A3, DOK2, LALBA, NOC4L, RYR2, DST, RORB, DAAM1, COL4A4, METTL13, SLC9A3, GLT6D1, TENM3, PCDH12, SLC25A31, SLC44A2, MDGA2, CEP85L, NDUFS2, TYW1B, KCNC2, STAT1, TTLL10, MAGI2, PAPOLA, KCNG1, COL6A5, GYG2, KIFBP, BNC2, FNDC5, UBE2D1, MRPL10, AHDC1, CCDC102B, PNMA2, C8orf48, ZIC4, SLC35D3, FRG2, UGT2A3, KIF27, SYCP2L, SRD5A3, RTL3, ALDH6A1, TNFAIP6, DGKG, MCF2, TMEM268, HUWE1, STAG2, EXOG, TMEM132D, CHST10, IL17RA, EPHA3, PABPC3, EMD, OR2C3, FSIP2, PITPNC1, MAGED1, TMPRSS9, ARX, ATOSA, TCF24, CREBBP, FLG, EDA2R, SAMHD1, HPX, DCAF8L1, FCRLA, SGSM2, TLR7, ATP6V1E2, CDH19, MACROH2A1, F13A1, LMAN1L, PHLDB3, SALL1, LINGO2, KCNH5, RTN4, ZNF317, GPRC5C, GDNF, DRD5, PLXNA3, NYAP2, DOCK9, ZNF341, TPBGL, PDCD4, CGB5, CAMK2G, GLB1L2, ERBIN, KIRREL2, VAV1, RPSA, EFCAB8, LRRC4, PCDH15, SYT8, GPRC6A, NEUROD4, GPR161, EGFLAM, LONP1, DMGDH, RBAK, CAMKK1, FOXD3, MKNK2, EDEM3, PCDHB13, F9, EEF1A1, DAGLA, ANK2, B3GALT5, OR2M3, TTK, NOS1, SYMPK, SDK1, TRH, MEGF9, LRPPRC, MAMLD1, SPATA31A1, ALPK1, KRT82, ZNF362, HSP90B1, MGST2, HSP90AA1, CA13, ATL2, ACTN1, LONRF3, TECRL, PRB3, PEG3, NFASC, PADI1, ITIH6, SPATA18, ITGA8

Column: mmc4.xlsx-T3-Gene_refGene
Caption: Patient SCLC 1 Annotated Mutations by Sample
Genes (920): ANKAR, COG4, DDX11, IL10RA, AKT1S1, SART1, ZSCAN5A, CNTN4, GALNTL6, ANKRD60, HPX, DNA2, KRTAP23-1, BBS7, PTPRZ1, TMEM268, AGRN, OR2M7, FOXK1, CSH1, SNAP91, H4C12, KAZN, COL22A1, KIF26A, NCKAP5L, CSMD1, TAOK1, ARHGAP6, HNRNPL, KDM4D, AACS, CAMK2G, LYST, IL36G, HTR3A, TNN, FGF6, CES1, DNAJB6, CCDC136, GIMAP4, LRP10, FOXR2, PANX1, SLC9A4, SYNCRIP, ABLIM2, VPS16, IL1RAPL1, PRMT2IP, OR4X1, TBCK, TMPRSS9, PXDNL, NLRP6, TRPV2, PCDHA4, GOLGA6L2, CPS1, COL4A5, HEPHL1, ATRX, FMR1, KCNAB1, ALPK2, NOL11, TRAPPC12, PCDHB4, MS4A4A, XIAP, POU2F1, GGT5, ZFP92, OR4D10, UGT2A3, TENT4A, SLC39A8, EDEM3, LAMP2, UNC79, IHH, EPHA3, CHCT1, ARHGAP32, UTP18, ABLIM1, TBX18, CACNA1F, SCEL, TASL, NTRK2, LMAN1L, DCANP1, F13A1, SH3KBP1, FGD1, MUC19, FBN2, ADCY3, PKNOX2, ITPR3, CORIN, CNTNAP5, COL6A2, VCX3A, CDH9, FANCB, DNAH14, CEP128, IPO13, PHEX, PTPN13, PTPRO, ZCCHC12, BHLHE41, PEX11G, TUBB8, AMER2, DYNC1I1, ARHGAP36, OR2C3, STAT5B, GBP7, SLCO2B1, STAG2, TSPAN12, ARMC6, PDE4DIP, CACNA1E, SIM2, SEMA4C, ITGA4, AGXT, TCN1, NHSL2, OR4C3, EFCAB8, ECM2, RBM33, SAMD9, PLXNA2, SLC7A3, CBY2, MKNK2, STAB2, CMYA5, PCDHB13, GAREM2, HOXB8, OR51E1, SUV39H1, PRKD1, NLRP2, NFKBIE, FAM186A, LILRA2, CBL, ADAM18, SCN1A, ACTN1, RYR2, GRAMD1C, DRD3, SLC25A31, CCDC181, MAGEH1, ZC3H13, CHD6, PCDHB10, FUNDC2, ZNF331, RNF212B, EML6, DOCK9, GABRE, SASH1, BRINP3, TCAF2, PSG8, GRIA2, KIRREL2, FGGY, WDR13, FCGBP, PARPBP, EPHA7, NAGK, NPC1L1, RTL5, VASH2, ATP6V1G3, SALL3, HOXA3, SDK2, KRT82, RP1L1, ATP2B2, NKX6-1, TRH, HTR4, AHNAK2, PREX1, ZAN, GOLGA6B, PAPPA2, DNMT3A, GRIK4, ADAP1, SYNE3, ZFPM2, EMILIN2, UBXN7, OPRD1, SLC25A3, HPS3, NETO1, NLRP3, TTLL10, MAP3K7CL, PCDHA10, TNFAIP3, MFRP, VIT, EEF1A1, RNFT2, MBTPS2, ASB18, PRDM14, CDH16, PRB3, KY, SLC9A2, KSR1, GRIPAP1, KAT6A, MOCS1, AAK1, PNRC1, LUZP1, SLC16A12, NEB, ANKRD6, KIAA1755, SEMA5B, SEC16B, TPTE2, SEMA5A, ARFGEF1, UNC5D, SLC9C2, PEG10, SNTG2, RGN, TPSAB1, MAGI3, NEUROD4, METTL13, CARM1, CD276, GDNF, MPO, MRGPRE, ZNF34, TRHDE, FRMPD1, DOK2, COL1A2, PDGFD, NDUFS2, CACNA1D, RNASET2, VIPAS39, KIF7, GDA, CCL1, SALL1, HUWE1, SLC19A2, CAPN15, VEPH1, ARX, OR6C75, MTMR1, PLXNA3, OPN1LW, UBQLN2, CRYGB, HSP90B1, SLC22A1, ME1, HCN3, MYH8, ZDBF2, FGL2, TCF24, GLP2R, GLB1L2, PCDH15, ATP8B4, GRIK3, DPEP3, OR5A1, DCAF8, HAMP, PLA2G4A, TMEM132E, STK10, NBPF26, PDCD4, PCDH11X, RIPPLY2, SDK1, CNBD2, NUP85, FDFT1, DYNC1H1, PRTG, SLCO4A1, SPATA16, PCDHB15, ALPK1, ANKK1, ABTB1, ITIH6, LHCGR, DYNC2H1, KIF21B, TTN, LRP1B, NPY5R, CCDC150, COL6A5, ARHGAP40, EEIG1, FLG, NR1H3, DRD1, FCER1A, CACNA1H, SYCP2L, SLC6A19, PLXNA4, OPRM1, CATSPERD, EFHC2, ZIC2, FSIP2, CDH19, ADI1, FOXD3, ATF7IP2, MMP3, NYAP2, MYH11, PLA2G2F, PLXNB2, ANKRD31, KIAA0825, SPTA1, CFAP74, AKR1C4, TRAM1, MVB12A, KCTD15, BNC2, SAMHD1, LRCH3, EXT2, NAP1L3, CNTNAP3B, LHX6, FCRLA, MYH10, ATP6V1E2, NPL, PKHD1, TUBB2A, CA10, ERC1, SGSM2, SLC35F3, KIFAP3, TNIK, PAM, LALBA, L1CAM, PADI1, SRD5A3, APOB, RORB, COL4A4, TPSB2, EMD, ADGRD1, LYNX1, PSMF1, TIMCC, ROPN1L, RALGAPA2, MAGEC1, TRIM2, SPIN2B, PAPOLA, PABPC3, CNGA1, ARRDC1, PDE4A, CEP43, NPIPA1, KCNA1, APPBP2, TRMT2B, TOX3, ALDH5A1, FGB, PRR23B, BRCA2, AQP12B, SORBS1, NCAM1, FLNA, C8orf34, KDM7A, TYW1B, ADGRA2, CCNG2, CTNNA2, PPP2R2C, ZNF449, CWH43, SPEF2, USP32, GSTA2, ZNF536, MED12L, FAM9A, GZMH, SPATA22, DAGLA, SLC5A5, AGAP5, NRXN3, IL17RA, PKD1L2, OR1C1, MASP1, HSPB8, RLF, ACIN1, DAB2IP, LINGO2, SLC40A1, HGFAC, ARHGEF9, OR6Q1, SLC2A3, CEP85L, SAFB, ERBIN, OR2L8, KIAA2013, OR5AC2, GNAO1, IWS1, BPIFB4, PRSS41, DSC3, RET, SNIP1, FBXO42, ABCB11, ZC3H12B, ATOSA, GLS, LRRK2, TPBGL, IFI30, LGR5, KCNC2, ZNF585B, OPHN1, KIAA0319, LCORL, USH2A, PCDH12, OTOF, SH3PXD2B, WDR27, MED12, IGSF21, GATA2, OR1G1, SYMPK, ZMYND11, OR2M2, LRTM3, RERGL, ZFR2, ATPAF1, DNAH8, GPRC5C, TRPV5, ARHGAP18, SAP130, TWNK, SLC46A3, A2ML1, SLCO1B1, PGK1, DCAF4L2, SLC24A4, KRT86, PIP5K1C, OR14C36, MTCL3, SYTL1, TMEM132D, GPR161, NBPF6, PROP1, PSAP, RPS6KA1, GPSM1, NOS1, CFAP251, ANO7, CCDC7, LRPPRC, ABCB1, TOX2, SUPT6H, UTP6, CCL25, OPRPN, APLNR, LY9, PTK6, CSMD2, WT1, DRD5, COL21A1, R3HDML, DIPK1C, ADGRV1, ZNF382, OR5M8, CSMD3, TENM2, TLK1, PRRX1, POLD1, MAST4, MACO1, NOC4L, HIVEP2, FUT6, ABCA13, CREBBP, TTBK2, TSGA10, FAM171B, FLNC, SLC8A3, MASTL, ERC2, ZNF362, ILRUN, ASH1L, WIZ, ZIC4, ZNF470, TSBP1, GPRC6A, CST9, F13B, LILRB3, SBNO1, TEP1, CXCL5, FNDC5, ADCY8, MYBPC3, TRIM49C, MUC17, SPATA33, ACSL6, PPARD, RIPPLY1, HCN1, MED16, AQR, TAF1, PITPNC1, CCDC102B, DGKG, ALDH6A1, GAB1, TPSG1, RPS6KA2, NRAP, TRDMT1, TAAR2, NLRP5, ARMC8, ANK2, ACTR5, TFPT, ATG2A, OPCML, LONRF3, PTGER3, NHS, HP1BP3, ZFYVE28, CPNE8, MUC16, UBE2D1, SLC9A6, RIMS4, H2BW1, MAFK, HHLA1, DEFB118, ASNS, TCF4, OR13C8, YAF2, M1AP, GPC5, SMARCA1, AHNAK, TMEM47, LOXHD1, NLRP8, WLS, TEX15, CGREF1, DPEP1, GAL3ST3, PCDHA2, DCAF8L1, POP1, PDE2A, OTOGL, RPS6KA4, SLCO5A1, THOP1, ULK2, CGB5, PDK1, CAD, SHROOM4, NKAIN2, OBSCN, PPP1R18, OR8A1, TOP3B, MAGI2, RTN4, PRSS23, SIGLEC5, SLC27A4, NECTIN3, HTR1D, FRG2, B3GALT5, CHIC2, ZMIZ1, WDR45, LRRC4, LTBP4, NECTIN1, SLITRK2, AHCY, WDFY3, KIRREL3, ITGA8, BCOR, RAB4B, MAGEE2, TP53, SUSD3, LIN28B, VAV1, TMEM255A, DST, ZNF341, DYRK3, HAND2, ZNF347, HDAC6, GTF2IRD1, CCAR1, SYNE1, ZNF75D, LRFN5, TCEAL6, FGD5, SLC23A2, NLRP7, TOM1, INTS6L, TMEM145, PEG3, TAOK2, PIKFYVE, ZBTB20, SPATA2L, ANO3, SMPD4, KIAA1549L, TMEM215, DCSTAMP, RMI1, LIPM, GDAP2, JMJD1C, CIT, MAMLD1, NPIPB9, DAAM1, PRSS56, FBXO40, FOXN4, TBC1D8B, PRPF40B, OR2M3, SEC61A2, HSP90AA1, GCFC2, DNAAF11, CATSPER1, PRR12, USP29, KIFBP, AKAP13, ST6GALNAC5, TNR, MAGED1, ASIC5, PDE8B, MEFV, KLHL1, KCNH7, NPAP1, TRABD2A, DMGDH, CFAP61, EGFLAM, MCF2, ZMYM3, NXPE4, IGDCC3, SSBP2, MACROH2A1, TUBGCP3, GDAP1L1, LIPI, AKAP4, MGST2, MOG, ARHGAP42, ZSCAN18, PKHD1L1, ZPLD1, SEC14L3, DOP1B, LYLDT1, CCDC47, TENM1, SENP1, KHDC1, USP45, SEC14L2, DYSF, TECRL, CDC42EP1, INSL3, SI, FAM133A, FARS2, CHST10, FBXO5, MXRA5, SIRPG, SPIRE1, QKI, TLR7, ADAM19, CDH23, ADCY4, TTLL11, ACTA1, TRIM26, PHF8, TARS1, COL27A1, AMER1, LRP1, STXBP5, RGPD4, PTP4A1, CELA2B, NUTM2B, TNFAIP6, FBLN2, RHBDL1, GPATCH2, SASH3, PBOV1, EDA2R, SFTPA2, TRPM2, CCDC180, ATP13A1, ECT2, DMD, KIF5A, DENND2A, LRBA, ADAMTS20, COL9A1, RAP1GAP, HOXB1, MEGF9, MUC5B, FAM135B, FMN2, TTC7A, DEFB119, SLC4A4, CYP11B2, NFASC, HACE1, SEC16A, ABCG2, STK16, GBE1, C8orf48, MAN2B1, ARHGEF4, NR0B1, CD99L2, FLT3, RIF1, OR4A15, DPP6, SLC35D3, ADAMTS19, PNMA2, PKD1L3, VWA7, NT5C1A, SP110, KCNH5, C6, VRK3, DEFB131A, FBXO21, STAT1, TRO, PPP1R1A, KCNH8, ARID4A, TMEM200A, CFAP99, ZMYND8, NEXMIF, USP48, NEFM, ANKRD36C, CD19, ASPNAT, COL25A1, F9, FLRT2, KCNA2, SPATA18, NKX2-4, PCDHGA3, KCNG1, COL6A6, GPR55, GUCA1C, NRXN2, VPS33A, SYT8, ALDH1L1, TTK, HPS6, EMSY, SURF2, TRMT61A, CNGA3, KALRN, ZNF317, HCRTR1, SPATA31D1, ATL2, SLC22A15, SLC30A5, GYG2, IGSF3, C5orf22, HHAT, CDK5RAP1, MAP3K15, MORF4L2, MAGI1, LCP1, MYBBP1A, ACAD11, PHLDB3, DDX28, ZNF521, GLT6D1, MDGA2, RELN, AHDC1
